Source: Rummagene, which extracts columns of genes from supplementary tables. Genes are given as human symbols even where the study used another organism, and not in the table's order.

Genes (25): CCNG2 GNAZ DCPS CALM2 EEF1B2 LASP1 LRP6 ELP3 HINT1 CTSC EVC P4HA1 GSK3B MAML3 HDAC3 DUSP6 DLGAP1 GPR85 NFAM1 NR1H3 KCNJ15 HMGN3 MORF4L1 CASK MRPL11
Column: nihpp-rs4542378v1.nxml-Table_1-Gene

Genes (21): RPL8 RPL27 RPL23 UMPS ZNF236 PSMA3 RPL10 TLK1 RECQL5 UBQLN1 SPATA17 RPL21 PTCH1 SEMA3A PDXK UBB TCF12 UBE2D2 USF1 TBC1D15 SV2A
Column: nihpp-rs4542378v1.nxml-Table_1-Gene_1

Genes (19): CASK TUBB3 SLC31A2 STK24 FUS CALM1 FLRT2 GRINA TAF9B SECISBP2L P4HTM RALGAPA1 WAPL NFKBIB MRPL16 AQR SELENOH MTMR10 KIAA0232
Column: nihpp-rs4542378v1.nxml-Table_2-Gene

Paper: PMC11230500
